Paper: PMC4370592
Source: Rummagene, which extracts columns of genes from supplementary tables. Genes are given as human symbols even where the study used another organism, and not in the table's order.

Column: pone.0122290.s005.xls-Identified_CpG_sites-Unnamed_1
Caption: **S3 Table**  Full list of genes and their promoter region CpG sites associated with epithelial and stromal differential methylation in 200-day E/E-treated xenografts.(XLS)  Click here for additional data file
Genes (44): ASB2, ATP11A, BTD, CA12, CACNA1C, CACNA1H, CCN6, COA1, CSNK1D, CXCL17, DNAH8, EGR1, ESRP1, FOXF2, HADH, HOXD11, HOXD12, INPP5A, KALRN, KCNG1, LRP5, LYRM4, MAD1L1, MAG, MCAM, MEX3B, PICALM, PIK3C2G, RAI14, RBFOX3, RCC2, ROR2, RPTOR, SEMA5B, SIM2, SLC25A21, SLC8A2, SMOC2, SRGAP3, SVIL, TBX3, USP49, WNT5B, ZNF236
